Paper: PMC1413994
Gene lists read by software from the paper's tables and supplementary files (Rummagene). Names were converted to human gene symbols, whatever the organism studied; row order is not kept.

Column: bcr1370.nxml--Gene
Caption: We have investigated genomic loci for about 60 genes implicated in this pathway (Table **2**)  Components of the epidermal growth factor receptor pathway affected by copy number changeEGFTGFANRG2NRG1EGFRErBB2ErBB3ErBB4SH3KBP1RASA2VAV2GRB2PLCG1PLCG2RNTRESSH3BP1SOS1PTK2BSRCNRASCDC42RAC1RIN1RAF1MAP3K4MAP3K11PAK1ADAM9ADAM12ADAM17RAB5aMAP2K1MAP2K7MAP2K4MAP2K3MAP2K6PDPK1CHN2PRKCAERK1ERK2MAPK8MAPK9MAPK14AKT1BADLIMK1PLD1RPS6KA3FOSJUNTP53MYCELK1
Genes (50): ABI1, ADAM12, ADAM17, ADAM9, AKT1, BAD, CDC42, CHN2, EGF, EGFR, ELK1, FOS, GRB2, JUN, LIMK1, MAP2K1, MAP2K3, MAP2K4, MAP2K6, MAP2K7, MAP3K11, MAP3K4, MAPK1, MAPK14, MAPK3, MAPK8, MAPK9, MYC, NRAS, NRG1, NRG2, PAK1, PDPK1, PLCG1, PLCG2, PLD1, PRKCA, PTK2B, RAC1, RAF1, RASA2, RIN1, RPS6KA3, SH3KBP1, SOS1, SRC, TGFA, TP53, USP6NL, VAV2
